Paper: PMC5146827
Source: Rummagene, which extracts columns of genes from supplementary tables. Genes are given as human symbols even where the study used another organism, and not in the table's order.

Column: bsr036e423.nxml--Real-time_PCR
Caption: the manufacturer's protocol. Real-time qRT-PCR was performed using TProfessional ThermoCycler (Biometra) and designed primers (**Table 1**)  Primer sequencesHPRT1TBPMUC1/YMGB1SNCGAMACRPlasmid constructionBMI-1hEST2SV40LT
Genes (6): SNCG, SCGB2A2, AMACR, TERT, HPRT1, TBP
